Gene lists read by software from the paper's tables and supplementary files (Rummagene). Names were converted to human gene symbols, whatever the organism studied; row order is not kept.

Genes (5): AQP1, CCND1, CDK1, GAPDH, TFRC
Column: medi-104-e46387.nxml-Table_1-Primer_name

Paper: PMC12708092
